Paper: PMC9669765
Source: Rummagene, which extracts columns of genes from supplementary tables. Genes are given as human symbols even where the study used another organism, and not in the table's order.

Column: Table_1.xlsx-Table_S1-Unnamed_1
Caption: the HADb. In the ARGs, 232 genes were expressed in the TCGA-CESC cohort ( **Table S1**)  The expression profile in CESC  Click here for additional data file
Genes (221): AMBRA1 APOL1 ARNT ARSA ARSB ATF4 ATF6 ATG10 ATG101 ATG12 ATG13 ATG14 ATG16L1 ATG16L2 ATG2A ATG2B ATG3 ATG4A ATG4B ATG4C ATG4D ATG5 ATG7 ATG9A ATG9B ATIC BAG1 BAG3 BAK1 BAX BCL2 BCL2L1 BECN1 BID BIRC5 BIRC6 BNIP1 BNIP3 BNIP3L CALCOCO2 CAMKK2 CANX CAPN1 CAPN10 CAPN2 CAPNS1 CASP1 CASP3 CASP4 CASP8 CCL2 CCR2 CD46 CDKN1A CDKN1B CDKN2A CFLAR CHMP2B CHMP4B CLN3 CTSB CTSD CTSL CX3CL1 CXCR4 DAPK1 DAPK2 DDIT3 DIRAS3 DLC1 DNAJB1 DNAJB9 DRAM1 EDEM1 EEF2 EEF2K EGFR EIF2AK2 EIF2AK3 EIF2S1 EIF4EBP1 EIF4G1 ERBB2 ERN1 ERO1A FADD FAS FKBP1A FKBP1B FOS FOXO1 FOXO3 GAA GABARAP GABARAPL1 GABARAPL2 GAPDH GNAI3 GOPC GRID1 GRID2 HDAC1 HDAC6 HGS HIF1A HSP90AB1 HSPA5 HSPA8 HSPB8 IFNG IKBKB IKBKE IL24 IRGM ITGA3 ITGA6 ITGB1 ITGB4 ITPR1 KIF5B KLHL24 LAMP1 LAMP2 MAP1LC3A MAP1LC3B MAP1LC3C MAP2K7 MAPK1 MAPK3 MAPK8 MAPK8IP1 MAPK9 MBTPS2 MLST8 MTMR14 MTOR MYC NAF1 NAMPT NBR1 NCKAP1 NFE2L2 NFKB1 NKX2-3 NLRC4 NPC1 NRG1 NRG2 NRG3 P4HB PARP1 PEA15 PELP1 PEX14 PEX3 PIK3C3 PIK3R4 PINK1 PPP1R15A PRKAB1 PRKAR1A PRKCD PRKCQ PRKN PTEN PTK6 RAB11A RAB1A RAB24 RAB33B RAB5A RAB7A RAC1 RACK1 RAF1 RB1 RB1CC1 RELA RGS19 RHEB RPS6KB1 RPTOR RUBCN SAR1A SERPINA1 SESN2 SH3GLB1 SIRT1 SIRT2 SPHK1 SPNS1 SQSTM1 ST13 STK11 SUPT20H TBK1 TM9SF1 TMEM74 TNFSF10 TP53 TP53INP2 TP63 TP73 TSC1 TSC2 TUSC1 ULK1 ULK2 ULK3 USP10 UVRAG VAMP3 VAMP7 VEGFA VMP1 WDFY3 WDR45 WDR45B WIPI1 WIPI2 ZFYVE1
